Source: Rummagene, which extracts columns of genes from supplementary tables. Genes are given as human symbols even where the study used another organism, and not in the table's order.

Genes (5): ABCB1 ABCC1 ABCG2 CYP1A1 CYP1B1
Column: cimb-47-00213.nxml-Table_2-Primer

Paper: PMC11941269
